Paper: PMC3501817
Source: Rummagene, which extracts columns of genes from supplementary tables. Genes are given as human symbols even where the study used another organism, and not in the table's order.

Column: AU2012-276501.nxml--Unnamed_0
Caption: The results from the two methods are very close, and they are exhibited in **Table 2**  Significant risk factors identified by the GEE and/or PHREG methodsP valueF1F2F3F4F5F6F7F8F9F10F11F12F13F14F15
Genes (10): ATP5PF, F10, F11, F12, F2, F3, F5, F7, F8, F9
